Paper: PMC4812299
Gene lists read by software from the paper's tables and supplementary files (Rummagene). Names were converted to human gene symbols, whatever the organism studied; row order is not kept.

Column: srep23588.nxml--WDFY1_WDFY2
Genes (16): ARID5B BPTF CRX DMRTA1 ESR1 HMGA1 HSF1 ING4 KLF6 MYOG POU1F1 SOX10 SRY YY1 ZNF333 ZNF35
